Paper: PMC7016245
Gene lists read by software from the paper's tables and supplementary files (Rummagene). Names were converted to human gene symbols, whatever the organism studied; row order is not kept.

Column: mmc1.docx-1-Gene
Genes (8): BIRC5 CCN2 CD44 GAPDH NFE2L2 NQO1 WWTR1 YAP1
